Gene lists read by software from the paper's tables and supplementary files (Rummagene). Names were converted to human gene symbols, whatever the organism studied; row order is not kept.

Genes (7): ATP5PF, F2, F3, F5, F7, F8, F9
Column: pharmaceutics-12-00407.nxml--Unnamed_0
Caption: solvent evaporation method. Briefly, APR and a predetermined amount of PC, as shown in **Table 1**  The composition of solid dispersion formulations of APRNeusilin® (mg)F1F2F3F4F5F6F7F8F9

Paper: PMC7285057
